Paper: PMC11636536
Gene lists read by software from the paper's tables and supplementary files (Rummagene). Names were converted to human gene symbols, whatever the organism studied; row order is not kept.

Column: peerj-12-18173-s001.xlsx-36_cases_diagnosed_in_2019-2021-Unnamed_11
Genes (8): GCDH, IVD, MCCC1, MMACHC, MMUT, PAH, PCCB, SLC22A5
